Paper: PMC10275637
Gene lists read by software from the paper's tables and supplementary files (Rummagene). Names were converted to human gene symbols, whatever the organism studied; row order is not kept.

Column: elife-79834-supp7.xlsx-Supplementary_File_7-Supplementary_File_7_Significant_eQTL_and_sQTL_Colocalization_results; elife-79834-supp7.xlsx-Supplementary_File_7-Unnamed_2
Caption: Significant eQTL and sQTL colocalization results in SMR
Genes (5): GIN1, PEPD, PLEKHH2, PPIP5K2, SETD9
